Paper: PMC9329409
Gene lists read by software from the paper's tables and supplementary files (Rummagene). Names were converted to human gene symbols, whatever the organism studied; row order is not kept.

Column: 10654_2022_886_MOESM2_ESM.xlsx-S11-Unnamed_3
Caption: Supplementary file 2 (XLSX 117 KB)
Genes (30): ARHGEF3, ATP5MC2, CDH2, DNMT3B, DPYSL3, ELK3, FLI1, GNPTAB, ITPR3, KIF13A, LMNA, MCM2, NAV1, NR2F6, NUP210, PARP1, PLA2G2C, PPIF, PRXL2A, RERE, RGS10, SETBP1, SLC37A1, SLC5A10, TENM4, TMEM51, TOP1MT, WARS1, WT1, ZFAND4

Column: 10654_2022_886_MOESM2_ESM.xlsx-S12-Unnamed_3
Caption: Supplementary file 2 (XLSX 117 KB)
Genes (35): ARHGEF3, ATP5MC2, CDC7, CDH2, DNMT3B, DPYSL3, ELK3, FLI1, GNPTAB, ITPR3, KIF13A, LMNA, MCM2, MYO1C, NAV1, NR2F6, NUP210, PARP1, PLA2G2C, PPIF, PRXL2A, RERE, RGS10, RIN3, SETBP1, SLC37A1, SLC5A10, SPTBN1, TENM4, TMEM51, TOP1MT, WARS1, WT1, ZFAND4, ZNF318

Column: 10654_2022_Article_886.nxml--Nearest_Gene_s
Caption: We identified **3**  Two-sample MR estimates for per SD of alcohol intake related methylation on overall breast cancer risk (P < 0.05)CDC7ZNF318RIN3RP11-867G23.13–TCEA2, SOX18COLCA2, COLCA1SPTBN1LOC284023MYO1CTOP1MT
Genes (6): CDC7, MYO1C, RIN3, SPTBN1, TOP1MT, ZNF318
